Paper: PMC10950698
Source: Rummagene, which extracts columns of genes from supplementary tables. Genes are given as human symbols even where the study used another organism, and not in the table's order.

Column: mmc1.xlsx-DEGs_of_C_vs_IL-13-Gene_Name
Genes (73): PKD2, AMACR, ABCG2, MIEF2, SPINT2, LOX, KRT8, EGR1, PPP1R12B, RNF25, HAS3, ANXA10, ANPEP, CCL26, RPL36A-HNRNPH2, CXCL6, RNF185, RESF1, FLG, PRORP, TGM2, MEST, PTX3, COL6A1, SERPINB2, TNC, LIMA1, KCNK3, COMMD3-BMI1, MSC, MESD, GINS4, HAUS2, SPACA6, CDH6, ZMYND11, HMGCS1, DIO2, TRIM56, SOCS1, ANOS1, LBH, SFRP1, SMOX, TIPE1, PDCD1LG2, C1QTNF1, PPP1R14A, AGO1, SLC35E2B, ELK3, TNIK, COL5A2, SAA1, PPFIBP2, IGFBP4, C5orf24, IL17RA, COL6A2, NPPB, APOLD1, SLC9A6, ZKSCAN7, ADAMTS15, SLC16A7, SLC12A8, TOMM6, ACKR3, ZNF579, SECTM1, C6orf141, AKAP1, SERPINB3

Column: mmc1.xlsx-DEGs_of_GSE37693-Gene_symbol
Genes (2419): FOXN4, LRRFIP2, FZD9, P2RY11, MPC1, PRSS23, FGGY, GFPT1, MEPCE, CFAP126, ADIPOR2, MRPL57, PRDX6, C22orf15, FBXO6, RPL3, RSPH4A, RNF183, GDPGP1, SYNGR2, ECI2, PPIL6, RPL23A, PHF11, COX20, ODF2, AIG1, SERPINB10, DQX1, LXN, ERICH3, MT1G, CFAP141, CEP55, MZF1, RAP2C, BPNT2, SLX9, DUOXA2, GSTK1, VPS18, LRWD1, BAALC, CPEB3, NRP1, GPX4, PRRG4, ECI1, INPPL1, KCNJ4, PSMD8, TRIM25, STEAP2, CBY1, RPL22, DGKA, FA2H, EPM2AIP1, PRB3, NME6, EPHB2, GHR, CP, PLAT, SPAG8, NDRG1, BCL11A, KAZALD1, BCAP29, SNUPN, IRX3, SNRPA1, SNU13, BRINP1, CHST9, FAXC, GSDMC, OLFM4, TBL1X, SOWAHC, NRCAM, LGR6, SH3GLB2, PRKD1, PRMT5, RAP1GAP, DNAAF1, PDGFD, CTSH, ALDH18A1, APCDD1, DHPS, RNF125, TMEM143, PLK4, DNPEP, F2R, NLGN2, PARK7, EPAS1, PTPRN2, SDHD, PCSK1N, KRT13, LBP, B4GALNT4, FGFR3, DPCD, USP13, RNF212, PDCD4, CAPNS1, SLC26A4, DRC11, TFCP2L1, SLC22A16, SOX2, SF3A2, RIMS3, OSBPL1A, TMPRSS2, LIAT1, CISH, SLK, HBB, MAP1LC3B, RNFT2, VKORC1L1, IPO4, ERN2, ZFAND2B, TP53I11, PCGF5, PLXDC2, E2F5, DPEP3, CAPRIN1, VWA3A, NFE2, MAPKAPK3, GPER1, TRAK1, ZNF266, RTP4, SHPK, CDH26, BTG2, SRD5A1, ATG4A, C6, MAGEE1, VPS4A, ABRACL, NIPA2, CTAGE15, NSMCE1, FXYD5, NAT14, ITLN2, CBLB, HES1, RNASE1, BPIFA2, SPEF1, LUC7L, CCT7, TTC39C, NCKAP5L, LRCH4, PTGR1, MRPS35, GADD45G, EGFL8, ALG13, ETS2, PGM1, NHP2, SNTN, ATF7IP2, IL36G, SGSH, RFX2, B4GALT5, TOLLIP, ATP7B, VAMP5, VPS33A, BMP2, WNT3, LDOC1, NR1H3, TMEM80, CBS, HOATZ, ATP6V1B1, ITLN1, POC5, SYNCRIP, YBEY, UNG, PAGR1, PPID, MUC12, KCNK6, DDIAS, C9orf40, ARHGEF5, PIERCE1, PDZD2, LPXN, LIPH, KCNMB4, MSMB, IL15, HAS3, QTRT1, ATP6V1G2, PARN, SHANK2, TLE3, PDE6D, CPS1, CALHM5, TRPV4, CEL, RRBP1, AK4, RAB11FIP5, PRMT7, LRRC23, VWA2, NUSAP1, FBXW9, TCEA3, ASAP2, SNPH, HDAC2, AKAP12, TAP2, ETFRF1, AQP11, SLC9A9, SMAD3, ST3GAL5, SRI, LMO7, SIRT7, MRPL43, FMO3, FOLH1, RARRES1, SACK1E, SLC36A1, PIK3IP1, KCTD14, CYTH1, EPHB3, MARVELD3, ALG3, KLF4, BPIFA1, BRK1, SUCLG1, ERP27, DGAT1, TMEM14A, GOLGA5, CRYBG2, DOK4, LMO1, SMO, DDX42, ALKAL1, FUT3, TIPE1, DTX4, GLG1, ARRB1, CD99, SGSM1, TEAD2, PHETA2, SVBP, DYRK3, KLF9, CAT, TSPYL1, SPACA9, CFAP300, MGAT3, TSEN2, DPP4, SIAH2, CFAP206, TTYH3, SEMA6B, OCA2, ZMYND8, HSPA4L, ANKRD9, NTRK2, MEIS1, PIP4P1, IGFBP7, GSTA4, ILRUN, TSPOAP1, PGAP6, BEX4, FRMPD2, LGALS9B, RBM4B, PHOSPHO2, CFTR, TXNDC11, TRPM6, FUT8, NAAA, PCDH20, SLC43A3, PNMA1, NOD1, MTRF1L, CHAD, NDEL1, CTXN1, HLA-DOA, LAMA1, ATP6V0A2, LRRC34, NUCB1, AP2M1, ADD3, TGFBR2, MPV17, RPL32, CAPN2, GJB4, ATP12A, DEGS1, SPATA7, EGLN1, UFC1, MYRF, RASEF, TSHZ2, SULT2B1, RPP40, MISP3, SLC66A2, DEMA1, NSMAF, LRRC31, ALOX15, ANXA10, CNPY3, IL13RA2, JAM3, NBPF11, USP21, KCNJ6, MAP6, DHCR24, SLC24A3, DECR1, SIRT2, LMO2, SMARCAL1, SETMAR, MT2A, ST3GAL4, SPRR2A, ATP13A5, SERPINB2, EXTL2, CLN3, EFCAB11, METTL27, NFKBIA, KCNRG, BTBD3, ABCA5, PHTF1, ZNF135, GNG11, NNT, KRT16, NRAS, APEX1, CD274, MDH1B, MSLN, SLIT3, CYP3A5, MUC16, SYT7, UGT2B17, B9D1, SEC22C, CYBRD1, ZNF763, TBC1D2, AQP12A, TOP1MT, GGCT, RBBP9, TPI1, TCTN3, PPP3CC, GPX2, FAM43A, HEY1, CHST12, FSCN1, AMY2A, EFCAB12, GAPDH, HYLS1, PDLIM1, ATP6V0D2, PANK1, PNMA2, RAB6A, ARPC5L, HNRNPUL2, SLC45A3, DHRS13, CAPSL, RTCA, INO80B, LRG1, SPRY4, HOXA5, SECTM1, LGALS9, ATP1B1, PPP1R16B, DBN1, ECHDC1, MRPS30, RBM47, CGGBP1, CPD, ALDH2, ABCA1, APOD, TAF8, ANXA1, WDR12, METRNL, ENPP3, TSEN34, PITRM1, HDDC2, HRK, ZFYVE21, ACAT1, SLC1A5, CDK2AP2, IFT122, ORAI1, DIO2, GAA, ACVR1, IFT81, JUN, PABPC1, SMOC2, ADRB2, FLOT2, TMPRSS11A, TREML2, ADAMTSL4, GRAMD2A, KIAA0513, UPRT, CSRNP1, SLC25A4, FOXJ1, RPS6, STATH, STRADB, HLA-DPA1, WARS1, SELENOS, APLP2, NNMT, TEX9, SLC12A2, PPARG, EDEM2, STAC, MKX, FBP1, GMNN, GALNT4, MORN5, ACOT1, ZNF146, ZFTA, KCNK1, TSNAXIP1, SYNM, WFDC6, KLHL3, ODAD3, TSPAN1, STX2, C1QTNF5, POMGNT1, KCNE3, RAC2, LARS1, PURB, RAB34, TRIB1, PRB2, CLIP3, ACAD11, KCTD9, TPK1, SLC41A3, BBOX1, SAG, ANKRD35, DHX35, CXCL9, SLC6A8, CYSLTR1, NTRK1, HPSE, AQP5, SV2C, LEF1, PRKRIP1, CCDC81, DNAI3, NUDT6, LOXL4, RFX3, NDN, HIBCH, BID, NDUFAF3, DIRAS2, TRMU, SLC31A1, SLAIN1, ABHD3, SIX5, SNCAIP, ACKR2, ESRRG, FCGRT, PADI3, HMGB3, OSTF1, MMD, PFKM, KLHL36, VWCE, ANXA9, SMAP2, CFAP53, SYT12, CDC20B, CLBA1, SERPINA3, DUSP23, ATG4D, RFC4, SDCBP2, STING1, AHNAK2, SPRR1B, LEPR, SERPINB6, RBP1, PGGHG, STK38L, CLEC11A, LDLRAD3, LAMA4, PNPLA7, ALPL, POP5, ARHGAP17, YIF1B, EDAR, DNAJB1, THBS3, PDE12, NLGN4X, C2orf15, MS4A8, ATG3, MCM6, CYP27B1, MESP1, RNF145, GDI2, EXPH5, RHCG, CBX3, CD14, TNFRSF6B, GYG2, MMP28, PLGRKT, CCNH, MVB12B, RPTN, ECM2, BICC1, EML1, NOL6, ACP6, TGIF2, TBC1D19, MTMR11, XKR8, CCP110, EDNRA, FBL, TRO, SUMO3, DEFB1, PLK2, ITPR1, WDR11, WRAP53, PSG1, CDK20, HLA-B, FAM3B, DHX40, TPST1, DAPK1, ZBTB9, CCDC50, NHLRC4, PDPK1, RSPH9, MAP1A, SCAND1, NCAM2, ITGB1BP1, HLA-DRB3, RTTN, MB, MBOAT1, TOM1L1, NUAK2, RERG, MAPK13, G6PC3, SEC61A1, ZNF808, ALDH3B2, LCMT1, NIPA1, HBQ1, MLF1, SGK1, RPS6KA2, BEX3, MED25, STX12, DIDO1, BCAT1, GSTO1, IMPDH2, HROB, SPRING1, PRSS3, TNFAIP3, MANBA, RETREG1, PSAP, DEFB4A, CA6, LGALS9C, SHTN1, ARAP3, CNOT9, SERPINA1, CYP2B6, GAMT, EEF1A2, FAM174A, GANAB, RPL5, MDK, SLC2A10, AADAC, DCLK1, KLHDC9, EBNA1BP2, DDOST, SPATA17, OAS1, HSD11B2, TNFSF13B, SLC29A4, LRRC8B, IFT38, BMERB1, ANTXR2, POFUT1, ST3GAL1, GALNT5, SLC1A3, LPCAT1, HCAR2, TJP2, LPAR1, TSPAN9, RAET1L, CPA2, SLC38A10, ADGRV1, C4orf36, CYP26B1, TCIRG1, RHOBTB3, CFAP43, RPL17, NEK11, ZNF329, ARHGEF35, IFTAP, MORN3, GHDC, PRDM8, CD44, MFN2, ARHGAP28, TLR5, PLXNA1, DHX32, KRT7, CASP7, C9orf152, CFI, DOCK8, ANKRD24, NBEA, MAFB, IQCK, SH3TC1, TMEM259, CBLC, KDM1A, TMEM230, RFTN1, SOCS1, C7orf57, S1PR5, TNFRSF21, ZNF671, AQP10, CPT1C, DYRK4, AKT1, CBX2, AGBL5, EIF2AK1, CYP2F1, PAFAH2, GNLY, PTGFRN, PTGS2, DNAAF19, TUSC3, NDST1, CALCOCO1, TAT, WNK2, SNX8, ATP6V1E1, ZSCAN2, MTSS1, TSPAN7, BNIPL, INAVA, NEDD4, BPHL, CXXC1, INSIG1, SLC39A14, PACSIN1, MYL5, TGM5, LAMB2, LARP1B, VPS37B, BRI3BP, SLC15A2, LYZ, PADI4, RBM14, SARS2, DNAAF11, YRDC, SMOC1, AAK1, SLC39A11, ZBED2, TRIM15, S100P, SAPCD2, TUB, MALSU1, MCCC1, NAV1, PDZK1IP1, CARMIL1, SYBU, SYT13, ADM, DOC2B, CGNL1, KLK1, KYNU, AMER1, UNC5B, SRPRB, RPS23, NPAS1, PPM1M, DNAAF10, EPHB4, CNFN, TBC1D22B, NFE2L3, ARSD, TOX2, MEF2D, TMEM74B, SVOPL, CLCNKA, DEUP1, ZFAND2A, RRAD, GBP2, TXN, FYN, ME1, DRC7, BTG3, SLC5A1, BCL9, STK40, TTPAL, CRISPLD1, PIGQ, TCTN1, HSD3B1, RPL10A, RBPMS, EIF4EBP2, DLAT, PODXL2, WDR77, PLA2G3, SPP1, ZWINT, ETFDH, RUVBL2, UGT2B11, HSPA2, NOS2, HNRNPA0, MANSC1, FOXL2, LRP5, PKP4, KLHL21, PSG5, BCL2, CHRM1, ALDH1A1, DENND6B, CIMAP3, CZIB, AACS, COQ8B, TMEM107, CIDEA, NOPCHAP1, ANG, PCDHB2, CYP2S1, MID1IP1, PPM1K, PTTG1IP, ZNF212, PON3, IFNLR1, NWD1, PPM1G, SPAG16, CASQ2, LGMN, ABCA4, SCYL1, TOM1L2, TTC13, TP53RK, ATP10B, SLC25A40, FAM234A, P2RY1, GUCY1A1, ENO2, SLC34A2, PRDM1, CTBS, RPS29, SPATS1, ALKAL2, CKMT1B, ALDOC, FMO5, ZNF750, FLG, KAT8, ANKRD28, PMEPA1, ENDOG, SNRPA, KANK3, ETHE1, TMBIM1, CYP2J2, HMMR, BAP1, COXFA4, PIGR, SOSTDC1, ENPP4, C1orf87, C6orf52, RAB38, CD164L2, DENND2D, MUTYH, ISG20, BBOF1, EEF2, DNAI1, FAM149A, ATP5MC2, CLDN3, PLPP3, AGPS, CABCOCO1, GLI3, THNSL1, RPS15, SHROOM1, FAR2, PFDN1, NTN4, ZSCAN16, CDT1, CRTAC1, SUMF2, DTD1, MON1B, PIP4K2A, ZNF473, IFI35, RASGRP1, CAMP, CRCT1, AGAP6, LDLRAD1, VGLL1, CD200R1, SLC4A4, KLK8, NCBP2, NPRL3, C3, ACSF2, RYK, SLC26A9, PLEKHB2, CMYA5, ANO9, E2F2, TESK2, LGALS7B, NT5DC2, CFH, C1QTNF6, NONO, RIGI, NUDT2, CLDN8, FAM120AOS, LYPD2, SCGB1A1, TIMP1, FAM135A, CAPN15, NREP, MED8, RPL6, CCDC102A, SPRR3, ZNF177, RPS20, ZNF22, IGFBP5, SLC35G1, NETO2, TRIOBP, MBOAT7, AFG2B, TAP1, FOXA3, ENKUR, CTSL, STAM, HIP1R, CFAP52, TYRO3, TMEM139, FOXD1, NOP14, WNT3A, PRRX2, ABCG1, HECW2, FBLN2, ZSCAN18, SLC9A4, DNAL4, DMAP1, TTC3, EMILIN2, PYROXD2, TP53INP1, SH2D1B, NPHP4, CYP4Z1, RPS18, PSPC1, FZD8, TLL1, HCLS1, TNFRSF18, ACVR2A, ACAP1, NRG1, CHKA, PBX3, CCDC190, CPQ, SNAPIN, CPSF1, EPB41L3, RNASE4, WDR83, S100A4, MINDY4, CEP41, CKAP4, NEDD9, CYP2U1, DNAAF6, PANK4, ARL6IP6, GNL2, MYG1, FHL1, TMEM231, KLK7, CSE1L, MCM7, EIF3L, STK4, SIGLEC16, SPTSSA, APPL2, CCDC138, CIART, ZBTB43, RDH5, LGALS3, TIPE3, LHX6, GCNT3, EPHX4, DHRS7, TRMT44, CMBL, TEKT2, ZFPM1, GJB2, SUSD3, SYDE1, LRRC26, ZMAT3, IDUA, PHGDH, P4HA2, LMO3, H3-3B, SERPINB13, TSPAN5, URGCP, JTB, SLC25A25, MACROH2A2, WSB2, PUF60, SEC14L5, CFAP20, SERPINB7, HLA-DRB4, DEF6, ZNF444, PTK7, YBX2, LGALS3BP, LTBP3, ITPRID2, LRRC71, FAM20A, SLC45A4, NOL8, NUCLEOLIN, ZNF232, CALHM4, ZNF428, CHPT1, CIMIP1, CLDN23, FTO, FAM181B, PRB1, ST6GAL1, SLC25A39, RPL31, PCGF2, IFITM1, GDF11, KRT78, RTL6, AZU1, RTN4R, CPAMD8, HEYL, MYC, CBX1, KPNA3, ROPN1L, GLS, IVNS1ABP, PLA2G4C, MGST1, CSN1S1, HCK, SEC11A, CYFIP2, TFF3, SESN1, IFITM3, ZNF239, ZBED5, FETUB, MRPL35, EFNB2, DGUOK, PPIL3, RASL11A, CCDC146, CDAN1, PYCARD, NOP53, CUTA, ANXA4, SMYD4, LAS1L, DERL3, DPH5, CPXM2, SALL2, DNAJB5, PCDHB5, NCCRP1, MAPKAP1, TRIM6, IL6, STN1, CIITA, RRP12, STK10, CMTM7, AHCYL2, ST8SIA4, FAM177A1, RBM38, IQUB, GAS1, ZBTB7C, LARP6, RTRAF, EFNB3, UBE2E1, PROCR, NHERF1, TEKT4, LHX2, ANKRD22, ISYNA1, UGT8, BTBD6, DPH3, ENO4, TTC29, CCT6A, NSA2, PROM1, MCM4, PTGER4, SUGCT, RPS6KB2, MCUB, KCTD3, PGLS, CFAP107, ZFP36, A4GALT, FAM131C, LRRC17, HLA-DMB, ADSS1, FHL2, DYDC1, PUDP, SERPINB8, NOD2, TKFC, RAI14, PANX2, FLII, SCCPDH, APOBEC3F, ISOC1, MTM1, DLL3, KLF6, CEP72, TRIP6, IER5L, MT1F, BICDL2, CERS4, ADRA2A, SLC35F2, PTPRE, EXOG, MGAT5, MUC13, TMEM125, WDR54, SLCO3A1, FAM222A, CALM1, DUOXA1, SPMIP6, SMARCA1, SMARCD1, SERPINB3, MED24, HFE, ATP1A1, CERKL, DDIT4, TMEM190, ZNF580, SPRR1A, ODAD4, SGSM2, TPGS2, CCNB1IP1, SEMA5A, TMED5, LRRC43, AMOT, PLAC9, UBD, FUZ, ZBBX, CENPV, CRLF3, GOLGA7B, GPM6B, RABL2A, ENTPD6, MRPS18B, FAM53C, CYP11A1, POSTN, ENTPD3, PRR4, MRAP2, ZKSCAN7, CBX4, RUSC1, SERPINB11, EIF4E3, CD9, MYOM2, BARX2, CREB3L2, FAM177B, HPDL, MAP3K5, BEX2, HEY2, RPL24, UBL4A, RPL14, TSPAN10, STEAP1, ACSM3, DCN, PIM2, NCOA7, ADHFE1, ZNF425, TMEM171, TOE1, DNAAF4, ZFHX2, C1S, RBP7, ERMAP, BCL2L15, LRRC1, CNIH2, PARPBP, CD36, NME7, LOXL1, LGALS8, TNFAIP2, MYL6B, KCNE1, UBXN11, LYPD3, RPS6KA1, NEIL2, RGS10, RAB37, MYH10, ALDH1A2, PIH1D2, RABL2B, VAT1, INPP4B, WDR49, B3GALT6, TECPR1, DDIT4L, NSUN5, STK36, GJB3, CYP4F3, ARHGAP45, AKAP13, INHBB, RUVBL1, VPS37D, MRPL34, MGAT1, HPGD, CLASP1, RAP1GAP2, CLDN22, CYP39A1, UBASH3B, CFAP210, ODAD2, MACO1, GAR1, DOHH, PARP3, SLC52A1, ACTMAP, CASP9, XKRX, GADD45B, S100A9, FHOD3, APIP, ZNF362, UCHL1, FAM171A1, TAF15, ARHGAP39, LRRC8A, SLCO4A1, TENT5C, TBC1D4, SLC23A1, C1QTNF9B, VWA1, SFXN5, GNE, LYNX1, PYGL, ARHGEF2, BPIFB4, PJA1, DNALI1, SLC4A7, LGALS7, SCNN1B, ENKD1, BBS9, PAK4, GLIPR2, MEIG1, YPEL1, EIPR1, SMARCD3, STMND1, SLC6A14, ST3GAL2, SDSL, TP53INP2, ALDH7A1, CYP4X1, BLVRA, DOCK3, GPR160, IDH2, IL13RA1, HK2, NIBAN1, KRTAP5-10, OPRL1, CHMP3, MAN1C1, REPS2, VWDE, GSTA5, ANKK1, SPINK8, ADGRF1, IFIH1, RTKN, RPL13A, ATL3, ZNF106, NEK6, VAMP8, POLE, CBR3, EPHB6, PARM1, GRAMD1A, PDE4D, TGFA, SERPINB4, IRF2BPL, CDK14, LZTFL1, PFKFB3, BPIFB1, RIPK3, GPR15LG, SORBS2, C14orf93, TEKT1, NECTIN4, ALKBH2, GLUL, DDX60, DRC9, NFIB, TSPAN15, CRNKL1, DLG4, JADE2, EFHC1, HNF4G, CRKL, HPCAL1, SWI5, FAM13A, IGFBP3, ACAA2, ETNK1, SIPA1, MAP3K20, RPS27A, GCH1, NMB, PPP1R14A, LRRC8D, ABCD1, SLC16A9, CXCL5, FBXO17, FAM89A, CDC42EP2, PPFIA1, FREM2, CST3, GARIN5A, PRKCSH, MUC4, DRC1, GET1, HEXIM2, TMEM106C, BMS1, DCDC2B, SMYD2, ENDOD1, ZDHHC7, CDH2, CASP6, PER3, UFD1, WDR35, SYTL2, CENPW, ATP13A2, CATIP, SAP18, ELF4, DHRS3, LRRC73, RECQL5, MXD1, NOP56, RAB18, AGPAT4, VWF, CRB3, AURKA, POLR1E, SPTSSB, BRIP1, C17orf58, SLC7A4, EEIG1, PCOLCE, MARCKSL1, HNRNPUL1, B3GNT6, CIMAP1B, EHD2, SPA17, GSN, CAMK1D, HS3ST2, TMEM50A, MT1A, PDE5A, EVA1C, LRRC56, PATL1, SPAG6, RHOD, DPYD, SCNN1G, SEMA4D, DENND2B, PRKAB2, NAGA, HLF, PACRG, TRIT1, CH25H, DTNA, CST1, NACA, AGT, BCL3, CALML3, TANGO2, TGM2, BCKDHA, HES5, GPD2, VEPH1, LRRC49, CLIC1, ACBD7, EID2B, LRIG1, KAT14, PLPP1, ELFN2, USP28, RAB36, MAL, PLPPR3, CDC42EP5, HPS1, F3, CCDC184, EXOC7, MARK1, RASAL1, SORL1, COL3A1, CIBAR1, FUT6, SYPL1, NABP1, ITPR3, HLA-DMA, MLX, WNT5B, MYB, GJB6, SAXO2, MT1X, ACOT4, HSD17B14, VAV1, SLC60A1, NR3C2, SACK1F, TSPAN8, SLC2A6, CMSS1, NPSR1, MTHFD1L, PATZ1, COPG2, PHF23, SLC35E4, KHDRBS3, IFI44L, STRA6, VAMP4, ABLIM3, RAB24, ARHGAP18, MDC1, ADM5, PLEKHA4, DHRS11, CPNE8, ADISSP, ZNF33B, TRNP1, STOML3, DUSP1, NFASC, GFM1, MAP3K19, CASZ1, PAOX, CEP68, ALDH1L1, ZCWPW1, HLA-DRB1, SERPINF1, ADGRG6, NCEH1, SLC2A2, FUNDC1, CDC50B, SCD5, ID3, C4BPA, ATF7IP, LRRN1, ITGB2, CENPN, BLMH, C1QTNF1, TMEM205, ZNF436, ADAM8, DSE, CILP, NMT2, ABHD2, UTP20, GABARAPL2, NOP58, CFAP119, RASSF6, NOXO1, CST5, WDFY2, GGH, SHB, ZNF285, CCN2, CASP4, EGFL6, SSBP2, RAB43, CYTIP, SFRP1, MRRF, CACNB3, UAP1, CAV1, SBK1, LY6E, CEP15, SRSF6, STXBP6, FZD5, ANXA3, CLXN, TBC1D20, ZSCAN4, CPE, FGF12, EEF1AKMT1, LAMB1, BCKDK, MSN, NMRAL1, CCDC92, BMPR1B, NFAT5, TRPV6, PLS3, FZD2, TOR1B, DDX18, PLAUR, SPRY1, C8A, CYB5B, PCDHAC1, ROR2, SOX9, CEP131, CLCA1, MRPL45, SLC25A21, CCDC28B, MPPE1, ENAH, UPF1, SLC7A2, CA7, INTS6, MXD4, MYLIP, UGDH, HAS2, DMBT1, LGALS1, ZMYND12, DNAAF3, GDPD5, POLR3H, ITPKC, GSPT2, MTX2, PRKCH, ENPP5, PCDHB12, CD55, PDE8B, ATP2B4, TMCO6, CENPA, CPNE3, NPLOC4, RNF103, AKNA, CFAP144, PLOD1, MAP7, SLC39A8, CAMSAP3, HYAL1, SOX21, EIF1, PRAF2, DEPTOR, NRP2, SLBP, KLK11, TPM2, CAVIN1, ATP6V0B, COL5A1, HLA-F, LY6D, OGDHL, USP54, ZNF70, DUOX2, ABCC4, IL33, FZD1, POLR2G, MGP, ZNF319, DACT2, NSF, RNF115, VSTM2L, AKR1C3, RSPH1, RPUSD2, SNRNP27, ZNF311, DIAPH2, GLCCI1, FNBP1L, STOX1, CHST4, FBLN5, C1RL, TIMM9, EVL, ETS1, ZNF502, GRK5, ZFP90, NDUFAF4, BBS12, ARHGAP21, LAP3, COG5, LMO4, IGSF9, FAM181A, LRRC20, PCLAF, CC2D2A, TSPAN3, NOTCH3, ADAM12, RASSF9, CPM, DMKN, ADAMTSL3, LMCD1, TYW2, MLEC, PIGC, INTS3, DERA, CFAP36, CNPY4, SPDEF, SLC9D1, SORCS2, ADAP1, LY6H, TPPP3, COPS6, KAT2A, ABHD15, ACKR3, HTR3A, VSIG1, TRIM7, TNF, GSTA1, SSH3, KRT15, RNF39, SLC9B2, AAMDC, ADAM15, ESD, FAM3D, PRB4, TMEM47, TSPAN6, SMOX, MEIS2, CDCP1, IL18, CYBA, ASAP3, RGS20, RAB11FIP1, ARMCX2, CEMIP, NPDC1, MRPS7, FMO2, ADSL, RPS3, HCN3, PKM, SNX7, GEMIN8, SLC7A1, CYB5D2, PCSK7, CCNJL, SFTPD, D2HGDH, NAP1L1, APH1B, SLFN11, PTS, POMT2, ZNF189, KDELR3, TNFSF13, DUSP3, STARD5, CA11, CARD19, TSPAN12, GLA, CPA4, LUM, C3orf52, SESN2, EFEMP2, AP2A2, CFAP157, BANF1, LKAAEAR1, FAM216B, CTSV, C11orf97, ACOX2, ACBD5, NME1, ATF4, RAET1G, ITPKB, REEP6, TMEM97, LDHD, REC8, SELENON, C1orf54, ST3GAL6, FBXO15, PFAS, MOK, ERV3-1, MYD88, ATP5MC3, GLIS3, ADORA1, LAMC3, SWAP70, RAB3IP, ZNF579, GPAT3, CTSB, CRMP1, CALML4, CERK, LBH, NIPSNAP1, KIF24, PTPN22, TWF2, PMP22, CDCA8, CCDC80, SPAG9, NUP93, ING4, CCNA2, PTP4A3, CETN2, IFT43, CCDC60, SEZ6L2, POLR1C, RUNX2, OPA3, STAT5B, CFAP161, PLEKHJ1, PDGFC, NECTIN2, HLA-DRA, FABP5, RNF122, VPS26C, EEF1B2, ARHGAP44, PCSK4, PAQR4, WDR70, GOLGA7, MPZL1, CHST7, FAIM, SFT2D1, FCGBP, BOP1, WDR13, GSTA2, PNN, RGS17, CAPN14, DRC2, SDHC, UBB, PNKD, ATP6V1C2, RSPH10B, CRIP2, TMEM62, SERTAD4, AHNAK, HDGF, TMPRSS4, TMC5, ERCC1, DYNLT2B, DCAKD, CLDN10, GPR162, DHDDS, DRC3, ZNF358, AKR1C4, LYPD6B, ZYX, ZNF519, TMC4, SOX4, IRX5, EIF2B2, UBALD2, MCTP1, TUBB, UBE2L6, LATS2, DRC10, CIB1, ZNF467, SACK1A, DSC3, LMNA, NECAP1, KLHL5, DNAI4, UBE2Z, BCDIN3D, MT1E, ZNF274, KCNH3, C10orf95, SLC16A7, WDR38, CTSC, RPL12, MCUR1, ORAI3, CD86, NAPRT, PTMS, SOWAHA, ASIC1, SARM1, ZMYND10, MZT1, IRAG2, TF, STX4, EFHB, LRRC46, SLC41A2, KLHL24, GLRX3, IL18R1, SLC43A2, CUEDC2, CFAP58, CFAP90, IGFL1, KYAT1, GLB1L2, SPINK5, ADAMTS9, MAPRE3, CFAP298, TUT1, CORO1B, CFAP68, TSPAN13, TMEM184A, SUSD4, ZNF618, WDR37, POLB, SOWAHB, SLC5A8, INSM1, NOX4, ATP2A3, ZNF512, SPOCK1, USP48, EFEMP1, SDR16C5, VDR, CPT1A, SERPINH1, ZNF627, INTS9, DUOX1, ITPKA, TRIP4, SLC19A1, JUNB, SRARP, IRS1, RGL1, SND1, ADIPOR1, INO80C, CHMP1A, GJB1, UBQLN4, NR2F1, MMP10, DYNLRB2, DIO1, ATXN3, DNAI7, CYP26A1, DLX5, FRYL, COL16A1, MYO1C, NOP2, SLC27A2, TSACC, RUNX3, B9D2, NEK1, CHD4, EFCAB6, S100A16, DPYSL4, MAP4K2, TTLL4, PMCH, SPINT2, STYK1, SIRT5, PMM2, TP53, BAIAP2L1, DHX34, VWA5A, SLC35D2, SMYD3, ACADVL, VWA8, CREB3L4, MAPK15, GYPC, ZNF561, FZD7, CYP2C18, MITF, PON2, ZNF480, MOV10, ACYP2, CCL26, DPF2, SLC1A1, SH3RF2, KRT6A, KATNAL2, FBLN1, ADCY4, LYRM9, UNC93B1, GPX8, PCDHB10, NKX2-1, DNASE1L1, SLFN5, DAW1, CLDN11, UPK1B, SMPDL3A, INF2, ITGB1, POGLUT1, CA2, CFAP69, GOT1, PHACTR4, ATP5MC1, AP1S2, VPS4B, DAPL1, NBL1, MPRIP, ARIH1, TGM1, CRACDL, TICAM1, TRAPPC1, KRT80, CD7, TRIM3, CAPS, RPL37A, PIK3R1, RNF114, ODAM, ACSS1, DYNLT4, OSCP1, IL19, SLC51B, PAICS, MARCKS, UQCRFS1, GJC2, PPARGC1B, PPP1R3C, RCBTB1, CEBPB, RNASE7, CLDN5, MCRIP1, RHOB, SIDT1, LCP1, PSG4, PTPN3, CYB5R2, ITGA10, SH3KBP1, UBQLN3, POLE2, SLC52A3, SMAP1, MAPK8IP1, ANO1, SPATA24, PDE1A, AFMID, ATOH8, GOLPH3L, GRK6, CYYR1, THAP10, GPHA2, WHAMM, AKR1C2, FLRT3, KDELR2, PCNX1, CKMT1A, FCRLB, UQCC1, SNCA, EPHA8, ARMC12, ACLY, CCDC89, FXYD3, COQ8A, KCNS3, ECT2, WDR90, ACOT11, C10orf67, SPATA4, CHST14, DEPP1, FEZ1, HS3ST3A1, TRIM8, GPR108, KCNJ16, ASPHD2, SYTL3, APBB3, MGLL, INPP5B, SCIN, MICB, F2RL1, TCERG1, G6PD, TLR4, PYCR1, ZC2HC1C, DR1, RNLS, THYN1, SCARA3, RILPL2, TENT5B, ZNF74, SRGAP3, CHFR, ABHD17C, CTIF, TMEM98, VARS1, PLEKHG6, ABLIM2, MINDY1, HOPX, DOP1B, SACK1D, ELOVL5, GLYATL2, CHSY3, MALL, PLCG1, PRR15, CAPN12, ELAPOR1, YIPF1, PLS1, PTPRH, ADGRE5, SLC6A12, C6orf15, RHBDD2, RNF19B, LDHB, POLE3, SNRPN, VNN2, CMTM4, GPC4, EYA4, PARVA, ARMCX6, PAWR, TAC1, BDNF, SMAD6, CAPNS2, EXOSC5, SUSD2, ATP8B2, SETDB1, ACOX3, BACE2, MAP3K14, CLDN7, IL17D, MAGED1, GON7, STX7, PLCB4, WDR46, GBA1, ARL4A, PNCK, WDR19, CD74, ARHGEF37, BBS1, CASP1, STARD10, AFF1, ERMP1, CCDC74B, CDHR3, CTF1, MLPH, MAP3K8, HS3ST1, NHS, SOD1, PPP2R2B, PDK3, HLA-DOB, IFT52, RASSF1, PRSS2, TMEM218, MNS1, ACSL5, EHBP1, RSPH14, NCAPH2, TLN1, SCEL, ERG, ZMIZ2, ERC1, RPS4X, PRIM2, PPARGC1A, ZNF439, HLA-DQB1, BCAS1, LYPD1, EFHC2, NAPG, DZIP3, TMEM45A, SH3RF1, FIZ1, ZBTB45, CTAGE6, NXN

Column: mmc1.xlsx-Ferr-related-ferroptosis
Genes (413): BCAT2, IFNA2, ATP5MC3, MT1G, MTF1, SLC7A11, ACSF2, MYB, MTDH, TFRC, SQSTM1, PHF21A, CYB5R1, LPIN1, BRD4, PARP3, SLC40A1, KDM5C, RELA, MAPK3, ATG7, PAQR3, ACOT1, ELOVL5, PEX6, FTMT, SLC3A2, PHKG2, ALOX15B, GPAT4, BID, MIB1, CLTRN, SENP1, SNCA, PANX2, SLC39A14, TSC1, AEBP2, CREB3, IFNA6, FANCD2, RBMS1, SLC16A1, NCOA4, SELENOI, SREBF2, DUOX1, PTPN6, USP11, CCDC6, LONP1, USP35, PANX1, SRSF9, AGPAT3, ENPP2, TNFAIP3, TMSB4X, ATF2, IFNA8, ATG3, FURIN, CPEB1, NOS2, PGD, PPARA, PRR5, GRIA3, VCP, TLR4, CAV1, MLST8, PEX10, G6PD, PARP16, PARP12, EGLN2, AQP5, SESN2, CREB5, CA9, ATG16L1, IFNA21, BRPF1, ETV4, AKT1S1, NFE2L2, CHP1, GPX4, GALNT14, AHCY, GSTM1, IDH1, PEX12, EGFR, FXN, MMD, TRIM21, TP53, TRIM46, IFNG, CIRBP, MIOX, GJA1, RICTOR, ALOX5, AKR1C3, PEDS1, ATF3, SNX4, ATG13, PARP1, MIB2, CTSB, SLC11A2, SIRT3, ELAVL1, FLT3, IFNA16, ACSL3, CISD2, HSPB1, MAPK1, NR1D2, ECH1, PRKAA2, CGAS, TOR2A, IFNA4, POR, DPP4, NF2, SLC1A5, MAPK9, RPTOR, GCLC, TGFB1, BECN1, DLD, NFS1, NOX3, ARF6, MARCHF5, PROK2, ACSL4, DAZAP1, MICU1, ADIPOQ, ALOXE3, HMGB1, VDAC2, TIMM9, ATG4D, CS, DNAJB6, SOX2, NDRG1, MAP1LC3A, CDC25A, KLHDC3, ALOX12, NR4A1, PPP1R13L, PTPN18, PDSS2, NOX5, MFN2, NR5A2, YY1AP1, PGRMC1, ALDH3A2, PDK4, ATG5, STK11, SMG9, SLC38A1, AKR1C1, KLF2, LIG3, YAP1, CHMP5, TIMP1, ABHD12, NRAS, HDDC3, MDM4, JUN, IREB2, PROM2, SNX5, CFL1, PRKCA, AIFM2, PARP8, COX4I2, PARK7, MTOR, NQO1, GDF15, IL1B, MGST1, FABP4, CDCA3, TFR2, ABCC5, SREBF1, CDH1, SLC25A28, FZD7, IDH2, HIF1A, NCOA3, DHODH, MYCN, PARP4, HELLS, ACO1, CREB1, SAT1, PPARD, BRD7, SIRT2, PRDX1, SLC39A7, PIK3CA, RARRES2, FTH1, KIF20A, GSTZ1, IFNA14, KDM3B, MAPK14, SMAD7, CDKN1A, FADS2, CHAC1, PRKAA1, BRDT, SMPD1, MAPKAP1, AMN, IFNA17, CHMP1A, CD82, IFNA1, PARP6, AR, SCD, RB1, BRD2, DUOX2, FBXW7, SIRT1, NT5DC2, PTEN, TRIM26, FAR1, RRM2, LGMN, NR1D1, MTCH1, KDM6B, ISCU, MUC1, TERT, GCH1, IFNA10, CYP4F8, SUV39H1, SRC, CARS1, TXN, ACADSB, AQP3, LCN2, CDKN2A, TFAP2A, RPL8, BEX1, KDM5A, CAMKK2, KEAP1, NOX1, PARP9, ABCC1, PML, OSBPL9, NEDD4, FADS1, TF, MEF2C, FTL, TP63, FOXO4, EGR1, FGF21, P4HB, HCAR1, PIR, PARP2, ZFP36, SOCS1, TMBIM4, HSF1, BMAL1, INTS2, PEBP1, STAT3, ATM, DCAF7, HSPA5, ALOX12B, GSK3B, GLS2, PARP11, EZH2, ENO3, ULK1, TMSB4Y, TTPA, LPCAT3, TRIB2, GABARAPL1, CBS, TBK1, LIFR, ACSL1, GLRX5, MAP3K11, AKR1C2, ULK2, GOT1, VDR, ACVR1B, ADAMTS13, IFNA5, PARP14, KDM4A, ANO6, STING1, DPEP1, PPARG, SIRT6, EPAS1, AGPS, NEDD4L, IL6, POM121L12, CD44, IFNA13, SIAH2, TYRO3, ALOX15, METTL14, BRD3, ATF4, CDO1, CHMP6, PLIN2, EMC2, PRDX6, LAMP2, MPC1, BAP1, GABARAPL2, PIEZO1, LYRM1, AQP8, COPZ1, WIPI2, OTUB1, CISD1, IFNA7, SCP2, TGFBR1, CP, NUPR1, DECR1, BACH1, TFAM, WIPI1, LCE2C, QSOX1, KRAS, ADAM23, MDM2, MLLT1, PLA2G6, YTHDC2, PARP15, PARP10, WWTR1, FH, NOX4, PEX3, MS4A15, MAPK8, IDO1, KMT2D, PEX2, ASAH2, CYGB, FNDC5, CISD3, HRAS, HILPDA, DDR2, ZEB1, MAP3K14, USP7, CYBB, HMOX1
